Source: Rummagene, which extracts columns of genes from supplementary tables. Genes are given as human symbols even where the study used another organism, and not in the table's order.

Genes (7): SLC9D1 CHST15 COL5A1 CHSY1 AGAP1 EGLN3 PREX1
Column: CAM4-10-8210.nxml--Host_gene
Caption: We examined the differential expression of the 58 circRNAs, 11 miRNAs, and **2**  Information of eight circRNAs in the ceRNA networkPREX1TCONS_00012989CHSY1AGAP1CHST15EGLN3COL5A1TMCO3

Paper: PMC8607260
